Paper: PMC5940403
Gene lists read by software from the paper's tables and supplementary files (Rummagene). Names were converted to human gene symbols, whatever the organism studied; row order is not kept.

Column: oncotarget-09-21052.nxml--Nearest_gene
Caption: Specific classification and mapping characteristics of these DE lncRNAs are summarized in Table **3**  Characteristics of lncRNAloci differentially expressed between calf groups fed different dietsCACNA1BZFP36L2APOBERRFI1MYLIPSOCS6RIMKLAPOLMTNFRSF1A
Genes (9): APOB CACNA1B ERRFI1 MYLIP POLM RIMKLA SOCS6 TNFRSF1A ZFP36L2
